Gene lists read by software from the paper's tables and supplementary files (Rummagene). Names were converted to human gene symbols, whatever the organism studied; row order is not kept.

Genes (5): VRK1 PCLO RARS2 TOE1 TSEN54
Column: 1750-1172-6-50.nxml--PCH
Caption: Through homozygosity mapping in a cluster of related families with PCH**2**  Pathogenic mutations in PCHPCH4PCH2PCH5PCH1, PCH2, PCH4, PCH5PCH1, PCH6PCH6PCH1

Genes (5): TSEN34 TSEN54 RARS2 TSEN2 VRK1
Column: 1750-1172-6-50.nxml--Gene
Caption: Through homozygosity mapping in a cluster of related families with PCH**2**  Pathogenic mutations in PCHPCH4PCH2PCH5PCH1, PCH2, PCH4, PCH5PCH1, PCH6PCH6PCH1

Paper: PMC3159098
